Paper: PMC8665359
Gene lists read by software from the paper's tables and supplementary files (Rummagene). Names were converted to human gene symbols, whatever the organism studied; row order is not kept.

Column: main.nxml--Protein
Caption: experiments (Fig. 5B) (Table S1) and 21 proteins in all three experiments (Fig. 5C) (**Tables 1**)  Proteins that potentially bind to the bifunctional ceramide analogBSGVDAC2ATP6V0A2GPR107ERGIC3GOLIM4SPTLC1TGOLN2SLC25A20EPHX1VDAC1NUCB1GALNT1TRAM1LPCAT3ANKLE2TMEM87ASCCPDHSLC35B2TMEM165LNPEP
Genes (21): ANKLE2 ATP6V0A2 BSG EPHX1 ERGIC3 GALNT1 GOLIM4 GPR107 LNPEP LPCAT3 NUCB1 SCCPDH SLC25A20 SLC35B2 SPTLC1 TGOLN2 TMEM165 TMEM87A TRAM1 VDAC1 VDAC2
